Paper: PMC4161396
Gene lists read by software from the paper's tables and supplementary files (Rummagene). Names were converted to human gene symbols, whatever the organism studied; row order is not kept.

Column: pone.0107133.s002.xlsx-Profile-1-PCA-Unnamed_3
Caption: an F-distribution with ANOVA = 0.01 and a false discovery rate (FDR) = 0.05 (**Table S2**)  Profile 1 and Profile-2 principal component analysis data. (XLSX)  Click here for additional data file
Genes (1830): CNOT6L, ARL9, SPIN1, WDR54, CXADR, LDLR, GARIN5A, DIMT1, BHLHE22, FBL, CAMKMT, ZNF280D, DRICH1, SNX5, NDN, DNAJC21, OR4C6, PLEKHA8, ZNF280C, PRMT7, ZBTB45, AUNIP, NUDT8, KRT18, ABCB9, IL7R, IFT172, TEX15, EEF2KMT, SLC27A2, ZNF324B, HNRNPDL, TXLNG, CERS6, ZBED8, NRARP, PBK, QPRT, ABHD14B, SLC27A5, NOA1, TICRR, STX17, ZBTB26, PLEKHG4, ALPL, TP53, KRABD3, JPH1, TOMM70, CEP89, RFXAP, ZFP62, PEMT, CRISPLD1, BIRC5, SACS, MAGEF1, ALG10, LAPTM4B, NOPCHAP1, RAD54L, INTS10, PLPP7, PRIMPOL, TRIP6, MYC, NTN3, PPP1R14A, ZNF285, CCT6B, ASMTL, TRAM2, PRKCQ, TTC19, SMN2, PKIG, RBFOX2, RXYLT1, POTEH, CTSW, GJB2, CTNNBIP1, SCRN1, CABLES1, MPL, RPL13A, DKC1, ONECUT3, SKAP1, FAM50B, ERI3, DNAJC1, HOXA6, TCF7, CACNB3, CCDC15, RET, LAMC1, KLHL5, CCDC18, WFDC1, AQP1, FANCG, TPM4, PADI3, ARL2, SLC25A6, KL, OXA1L, FZD9, MLST8, SMIM19, CENPO, KHDRBS1, AVP, GP9, SIX5, FN3KRP, TMEM52, ECM1, SLC39A10, PMM1, CCNC, ZNF343, ZIK1, DNAJC18, DSN1, CD300E, HSF2, KCNK12, PTRHD1, DNMBP, CNN3, PDE8B, CPSF1, TUBGCP5, RTP1, S100P, GLT1D1, NFAM1, P4HB, STC2, THUMPD3, CARS2, FAM184A, NKG7, ERCC1, CPXM1, LOX, SYCE2, HDGFL3, CDK20, SF3B3, MSH2, MCM4, BARHL1, DEPDC7, GNL3, SLC29A2, CDCA5, RACGAP1, OSBPL6, ATOH7, ZNF134, PTGIR, LMNB2, FANCL, EEF1B2, DCAF17, CDK19, PDIA5, ARHGAP11A, TLCD5, CENPL, ZNF84, TASP1, AGXT, ITGA2B, RMND1, NUTM2D, EXT1, SLC39A8, CPLANE2, FHL2, P2RY11, DPH6, SLC23A2, RPL13, ZNF543, ZC3H13, CGAS, CCDC106, DHRS3, MAP2K5, ACYP2, TUBGCP3, RAVER2, RPUSD4, ZSCAN31, TMEM168, LETMD1, LGALS7B, LCAT, PRAM1, FANCD2, BNIP3, BZW2, EXOSC5, HLTF, KAT7, DNAJC12, RCAN2, AURKA, PMPCB, NUDT19, PNPLA7, RAC3, MAGEC2, TMPO, CENPU, RYR3, MAGEA11, SDCCAG8, MAP4K1, IFT80, SAAL1, CYBRD1, CRYGD, NOC2L, MATK, RPL36, MMS22L, FIRRM, LYZL1, CSTF2T, CDIN1, ARHGAP33, CALCB, MRPS34, SHOX, ELP2, TMEM132B, MFAP4, GGCT, PXMP2, TMPRSS13, AGK, GRAMD1A, RETN, MBTPS2, MCCC2, BEX3, PER2, COLQ, DTL, BMP6, SPPL2B, ADSS1, ZKSCAN2, CREB3L4, SPMAP1, PRR11, RMP64, LRP8, CHAMP1, CMSS1, RGS10, IRF2BP2, ITIH3, SLAMF7, FHIT, PLAGL1, BCS1L, ELANE, TANC1, NEDD4, PAPPA, PARN, ODF2, MAP7D2, NEFH, EEF1AKMT2, FAM117B, SKA1, SPRED2, RNF223, ZNF329, RRP1, IMMP2L, AARS2, HMGB3, CCNY, FEN1, TERF1, ZNF581, TMEM187, DCTD, MTHFD1L, SRR, PCNX4, NMNAT3, SLC22A11, PKP4, TUBB2B, ALDH1B1, SLPI, CERKL, PROSER2, NAP1L1, RPS23, GGH, LYRM4, CHI3L2, COQ4, SPAG5, DSG2, SLAIN1, SMC2, RBM8A, ZNF318, F2RL3, ZRANB3, CLEC1B, CD40LG, NUDT1, ATP2C2, MYL5, SKOR2, LRRC20, ANKRD54, MCUR1, LHPP, SLC2A5, EPRS1, LNP1, CYP4V2, PHF6, TMEM9, EXD2, PSAT1, NHP2, RBPMS2, SOX21, GGT1, RCN1, HAGHL, PHOSPHO2, NRSN2, SRGAP3, EDC3, RASSF8, PFKL, PABPC1L, KLHL11, CEP70, NPDC1, VPS13D, KHDRBS3, FAHD2B, CCT4, RCCD1, BUB1B, CDKAL1, UBE2E2, KIF2A, HNRNPA0, AARS1, PFKFB4, PUM3, BEX4, THOP1, SLC5A3, ITK, SKA2, MLPH, USP47, GOLGA8A, SYTL4, CD109, GUCY1B1, PITX3, TIGD2, SLC9B2, LCLAT1, ROBO4, MMRN1, MRPL2, CYTL1, GUF1, PPA1, PRR15, GPHN, TAF1D, TMEM97, RAD1, ARHGEF5, ERMP1, DCAF4, ALDH5A1, ASPG, KLHDC1, CREBZF, KLHL42, SLC68A1, EHHADH, WARS1, C2CD2, DIPK2B, MYCT1, FAM53A, MXD3, TIMM13, TCTN1, TIFA, ZNF19, PDE6B, H2BC3, DPY19L2, POLA2, FKBP11, GK5, TMEM209, TRIM16, GRSF1, DFFA, PRRT1, NSUN7, NCAPD2, TRIB2, BLMH, EXD3, RTP5, DUT, ZBTB32, SGPP2, CTHRC1, PKHD1L1, LRRC14, PCBD1, ISYNA1, TDRD9, GPR19, BTBD2, ZNF250, MGLL, PTCD2, ZNF618, IGF2BP2, SMG9, NRG4, PSPH, PTGR3, EIF2D, FADS2, RUSF1, PFDN6, LMNB1, NLRX1, ORM2, SLC39A3, MEST, ERO1A, SMIM45, STBD1, CCDC137, WARS2, PLK4, PEX10, BDH1, IGSF3, F8A3, ERCC6L, SPINK8, CARMIL1, INF2, MYMK, CLEC11A, ACTR3B, RPL10A, NOXA1, GEMIN4, DDX49, HAUS4, SCRN2, RAD51AP1, SARS2, TFAP4, HMMR, THAP10, GUCY1A1, HACL2, AMY1C, NPHP4, N4BP2L1, ME3, CSDE1, UBXN7, PIMREG, MEOX2, KIFAP3, ADGRG1, LRRC56, HADH, CENPI, NCAPG2, TPX2, IL9, CDK5RAP2, CRTC3, CDCA2, ALG10B, CCNB1IP1, CPS1, ACSBG1, ANKRD36B, EPS15, OAF, MTA1, GATC, MTBP, HMGA1, ESAM, ZNF514, TRIM6, GLT6D1, SYTL3, CCNB1, MAPK12, TRPC1, C19orf44, C2CD4B, EBPL, ZNF205, DLK1, TCN1, MRPL52, ALDOC, H2AZ2, MAP7, CDC20, SKA3, SMIM8, NPW, PUS7, ATAD3A, YWHAE, CENPF, UNCX, PMAIP1, NONO, MEAF6, TMTC4, SMARCA1, UNG, DDX50, CPED1, SLC25A4, RADX, OR6C68, ALDH18A1, LRP3, BSPRY, SH3BGRL2, GOLGA8F, ZC3H12B, MYB, ORC1, IGLL1, TIE1, CENPM, KIF11, LONP1, CELSR3, CBS, TSPAN6, COCH, MLLT11, ACSL5, RPL5, MKRN2, ZNF22, DTD1, NLK, RAB13, PPEF1, EFEMP2, ACACA, TRIM32, PPP1R16B, PSIP1, ZNF286A, TSPYL4, H6PD, FADS1, KLK4, PAQR4, SLC35F3, FANCC, ADGRL3, CHDH, DDHD2, MT1G, FAM114A1, BTK, SRD5A2, CYP4F11, MKS1, MCM3, CDCA7, KLRG2, ACAD11, KIF20B, CD38, LRP11, ZNF616, MOB3B, GAPDHS, POLQ, PCDHA11, PTGR1, OR10AD1, NCAPG, RMI2, OR5D13, SIKE1, TRUB1, MOCS2, KIF18A, ZNF747, ZNF492, AHCY, MVD, SEH1L, AK3, ECI1, MYCN, RFC3, PSMB7, UHRF1, FAM171A1, PARVB, CHSY3, GNG11, ERCC2, KIF20A, ZNF121, SLX1B, PALB2, TOP2A, TUBB, LCN2, UBASH3A, SELP, GCSAML, CXCL2, TMEM254, TCEAL1, VGLL4, SERPINB6, TUSC1, IL2, TCTN3, TULP3, CPT1A, PLCH1, ACAP1, ZNF260, NIPAL3, ELAPOR2, TMEM8B, PLCXD1, ZNF358, CFAP68, SCCPDH, HOMER2, NSMF, TRAIP, MMGT1, MNS1, CELA1, ARSG, ZG16B, KLK10, ZFAND1, WDR18, PKDCC, LPAR5, ARHGEF38, MCM5, ZNF841, GOLM1, TTC39C, TET1, ESD, MAD2L2, HEATR1, SPATC1L, RFTN1, IL17RC, KCTD15, POGLUT3, CNTROB, MSH6, NEMP1, NUDT6, IFI27L1, TNFAIP8, BRMS1L, PFKP, RAP2B, BRD3OS, MC4R, LIG3, RCC1, PPIF, SNRPD3, TGFB1I1, JAM3, C3orf52, LGALS7, RGPD6, TNFSF11, CACNA2D4, WDR86, POLR2D, PDIK1L, CALB2, ATP2B4, CYP2R1, MTAP, KLF4, GBP4, IMPACT, CSNK1E, STAMBPL1, XRCC3, MPZL1, ZNF395, RBAK, POLD1, HIVEP2, ICOS, THOC3, AGPAT5, NPPB, SCAI, PRC1, MAP4K2, TRIP10, TNFRSF4, NOP14, MGMT, PGC, SCGB3A1, GTF2IRD2, MRPL30, MECOM, GINS3, TPM2, TIMM44, OPLAH, DENND10, AEBP2, TSR1, MYH1, ACO1, GPSM1, RPH3AL, TPPP, USP14, ZNF428, MND1, NET1, ZNF679, GATA2, FAIM, ANKRD36, GPT, PSMG4, CMTM8, RHEBL1, DYM, ZNF606, DDAH1, PIEZO2, FUBP1, GMDS, TLCD3A, RTL8A, LY6G6F, GPSM2, ENPP5, SLC25A21, BUB3, ARHGEF10, AGA, ZNF607, MAP4K3, ARHGAP11B, GABRQ, CEBPG, USP11, TMEM18, CNTLN, KNTC1, HES5, TNFRSF9, ZC3H8, ZSCAN18, AURKB, E2F8, ERI1, EMC1, AFF3, TSPAN33, FRMPD3, ARHGAP32, ARHGEF39, EIF3C, ARMH1, DARS1, ALKBH2, IKZF4, H1-5, PRSS23, G2E3, FADS3, SHANK3, SEMA4G, MYL10, GRXCR2, HRAS, ARMC6, WDR27, TMEM67, SNX18, AKR1B1, ALYREF, CIMAP1A, LRATD2, MACROH2A2, OXNAD1, FAM86B1, RRM2, RIMS3, AKAP12, FAM156B, DNAAF5, SERPINE2, EIF3F, LTBP4, NADK2, NGEF, EIF2S3, VMA21, GDI2, CEMP1, PREPL, COL4A6, PIGZ, CENPA, SLC5A2, ZNF292, GCSH, PJA1, FBLN2, WDR31, CKAP2L, WDR41, NIPSNAP1, SLAMF1, FAF1, ITGB3, BCL2, SLC30A5, NIT2, PTK7, NT5DC3, DDX10, CARS1, EPDR1, ERMARD, TRIP13, ATAD2, AZU1, IPO5, DNMT3B, MTMR2, SAXO6, KDELR1, POLR1E, ZNF91, DRC12, MYO19, CHMP4C, C5orf24, ZNF594, GSTM5, DCPS, KRTAP15-1, CPA3, EIF2S2, CAD, G0S2, CDC25B, CLCC1, COX15, GNB1L, ATAD5, NSD2, ETS2, NEK3, DEPTOR, TDRP, SUGP1, TCEA1, SMTN, CHAF1B, SF3A2, EEF1D, SLC5A12, ZNF485, IRF6, WASF3, SETMAR, GTF2I, CST7, TNFSF4, DSTN, GPER1, CXCL13, CD2, NRM, NMU, THNSL2, UQCC6, EMILIN1, ARPP19, RABGEF1, PRKACB, GAMT, MRTO4, CLEC2L, KLHL23, FXR1, RAD51D, MTSS1, CRACD, ICAM2, PGAP2, FCAMR, MUC1, FRMD4B, PRKAR1B, MAP3K4, KRT17, RSL24D1, ODF2L, TPPP3, CTTNBP2, CDC45, EME1, FOXO1, ST7, PTDSS2, EPS15L1, NPAT, RAB23, RDM1, HADHA, TCEA2, CFH, TMEM231, NUSAP1, YDJC, NUDT21, ADHFE1, CMTM5, XPOT, GLCE, DZIP1L, RPL4, MCU, TPCN1, NBEAL1, SLC43A1, SUN3, HEYL, GJA4, FOXRED2, WDR36, TCEAL4, COMMD7, SCGB1D1, ZNF248, ACBD6, THNSL1, TRAP1, CSNK2A1, POC1A, MPHOSPH9, GALC, NREP, APOLD1, RSL1D1, KPNA2, DUSP14, RAB40B, TRAF5, SAMD13, NXN, ZNF414, KCNK17, MRPS35, PRXL2B, RTN1, JADE1, HDC, RBL1, TSPAN4, SLC35F2, PLPPR3, EVI5L, MIF, EPB41L2, KBTBD11, DCBLD2, OVOL2, HLCS, LIF, ACOT2, FBXO4, LDLRAD3, RRP1B, TRIM45, USP48, SCML2, ADCK2, DHH, DNPH1, KCNK5, CXXC5, RPS18, GPR27, GINS4, IRX6, GTF2H3, NOB1, FAM47E, MYOM1, PAWR, SHMT1, ZBTB5, PKMYT1, ANKRD50, SERF1A, LRRC45, ETS1, GPI, ABHD17C, PRR35, PPARA, AARSD1, IDH2, FAM135A, ZBED11, CCDC28B, ADSL, STAU2, MBLAC2, CPSF6, ESYT2, RGS12, SRM, GIPC3, HSPBP1, CGGBP1, ABHD14A, ZNF572, GINS2, FZD3, HINT1, CKAP5, PRRG1, ADGRD1, TNFRSF25, IQCB1, ALDH7A1, NCMAP, NPM3, HOXA10, ADH5, DAG1, PIGN, ZNF550, KHSRP, CTPS2, TSC22D1, SFMBT2, PANK1, ZNHIT6, SAC3D1, DCAKD, NUTM2F, DPH5, VARS2, REEP6, PHGDH, SLC2A4RG, PUS10, SPANXB1, PGBD1, SUCLG2, CD7, DCAF16, SFR1, NR2C2AP, ATF7IP2, TBC1D24, ATF5, CCDC102A, SLC24A3, ZNF548, NCR3LG1, GPT2, PRAMEF17, SUV39H1, PLP2, ZNF208, INTS13, WRAP53, DCTPP1, CENPE, PABPC4, RILPL1, TNFRSF21, RIOX2, EEF1AKMT3, CSNK2A2, ZNF814, POLE2, SPRYD7, ADAT2, SEC14L6, ACP6, C12orf57, MT1H, LRPPRC, EIF4B, SERP2, SSX2IP, CACNA2D3, CLEC9A, SH3GL3, IFT88, INTS14, CCN2, VWF, MIS18BP1, HSD17B8, MT1E, CEP72, MSMO1, AUTS2, RPS4X, IRAK1BP1, DIS3L, NAT14, ADCY6, H3C12, STK39, PRIM2, ADM2, HOXA9, SLC38A1, RAB4A, SRPRB, ZNF277, DIAPH3, SGPP1, ZNF587, H4C2, BMP1, RRAS2, EPOP, FIGNL1, SLC71A2, PXDN, GTSE1, GEMIN8, NEXN, TTK, CEP57L1, EIF2A, SLC6A5, TYMS, FUT8, CLNS1A, SFT2D3, ATP8A1, HPS4, FCER1A, PPAT, EXO1, MLC1, GBGT1, SAYSD1, ZG16, ATE1, IGFL4, FRA10AC1, P2RY8, EIF3H, MPST, ACOT1, YARS1, SPIN2B, PSMD5, NTAQ1, NEK2, DLAT, SAPCD1, UBE2L3, RPL37, PMS1, NYNRIN, NANP, CXCL3, PNN, CEP41, GLO1, ZNF345, FDPS, PMS2, TIMP3, FAM156A, RPL39L, RPL22, ABI3BP, AMER1, PCBD2, FGGY, NSUN5, SINHCAF, CDK2, TRIM65, TRIT1, DELE1, DRD4, IFT46, NENF, PHF19, GTPBP3, CCDC136, ASPM, IL7, ABCB4, PKIA, L3MBTL1, USP44, FIP1L1, MTA3, DCDC2B, MRPS25, PFAS, ARFGAP3, ACSM2B, GAB2, ZC4H2, CLSTN3, SEC23A, SRSF7, PCGF6, SMIM24, GRPEL2, MAGEE1, TRO, TRIM59, CASP2, KIF4A, MAMDC4, LRRC32, TGM3, MS4A3, FGF6, RNH1, BRCA1, ASAP2, POLH, DTD2, BPHL, OSBPL5, SLC25A15, RAB34, RBP2, RFC2, ZMYM3, IPO7, PPM1H, CHRAC1, FANCI, MRPL45, KIT, TMEM120B, RPL28, ALG9, HAS3, PARP15, RPL12, MSANTD2, CD59, PTDSS1, SCD, DEPDC1, MAD2L1, SCMH1, ACOT7, RFWD3, CDT1, ZNF33B, ALKBH3, TOMM20, RUMY2, FGFRL1, ALOX12, GNG8, NDFIP1, CRTAP, SLC4A7, DHCR24, ZNF827, SPATA20, PPDPF, NFE2L3, NCCRP1, PCDHGA12, HIRIP3, PRKCSH, AEBP1, EFCC1, CMBL, NEMP2, TAS2R40, FYN, SLC22A17, SERBP1, ANKRD28, FASTKD4, EPCAM, FOXK1, SLC26A8, TTC12, MCM2, TRAT1, NMD3, SLC10A4, PDLIM1, LARS1, BGLAP, CTNND1, IMPA2, CEP15, PPIA, CTPS1, PMVK, SLC9A2, PRICKLE1, UBA5, CIBAR1, MCRIP1, IL17RB, ZNF649, RIPOR1, RNFT2, HASPIN, CIP2A, H1-10, FAM174A, SP1, TESMIN, CD99L2, PHLPP1, RAD54B, CTSV, ZCCHC14, DHCR7, UBE2C, CD80, PUS1, RPL15, NEIL3, PDE6H, ST6GALNAC1, FAM216A, KRT25, RUMY4, ANKRD13B, SPDL1, DHFR, DEPP1, ZNF311, BCAT1, TBC1D31, PHB2, NCS1, DIPK1B, DYNLT2B, CLYBL, FXYD1, PABIR1, ZNF573, SLC60A2, CA4, ZFP82, MEIS1, EPHX2, ADISSP, SERPINA5, LDHB, HROB, CACNA1H, MCM6, SACK1D, DNM3, TXNDC5, SLC9A3, CBFA2T3, GATD1, METTL2A, FXYD5, TMEM237, CLDND2, CNKSR3, ST8SIA1, PLTP, SLC25A10, ZNF256, GNG7, MEX3B, RBFA, NOCT, H1-7, THEM6, SPRY1, RNF208, MPG, H2AC15, RARRES1, TAF9B, DIDO1, ZNF439, VDAC1, ANO1, HAUS6, EEF2, YBX2, H2AC17, LCE1A, DHODH, MACROD1, DIO2, TH, MEF2C, ATP2C1, APEX1, KIAA1671, CTDSPL2, ZDHHC8, TRIM49, GSPT2, ST3GAL3, USE1, PAICS, NRGN, ATP5MC2, MRE11, HPDL, GPX7, PUSL1, SUN1, KCNK2, PPM1E, CACNG8, RFC5, TMSB15B, EPHA6, PPBP, RNF185, H4C1, OPA3, ZNF367, TARBP1, SHMT2, NCKIPSD, CD320, FREM1, ZCCHC4, RPS3, SLC9A9, TP53I13, ZDHHC9, NCR2, SPMIP7, CLDN12, FAM110D, CDC25C, PLPP1, TMEM39A, DUOXA2, RYR2, DYNC2I2, MRPL40, PCDHGC5, PBX3, SLC25A22, P2RY1, RCC1L, BARD1, DDTL, NTHL1, NUP62CL, POLE, CLCN4, CD99, CHEK2, STMN1, SMN1, PRSS8, TMEM44, CEP57, RORA, PSRC1, UTP4, BABAM2, IARS1, OSGEPL1, MARS2, SIGMAR1, SLC1A4, PLOD2, NME1-NME2, NMRAL1, ZNF667, LEPR, SMCHD1, CNRIP1, BEND3, PPP1R14C, PML, NAT10, BCAS4, MUTYH, RPS4Y1, HSPA2, ZMYM1, GSTO2, ZNF623, TRIM35, GNAI1, RBMX, TEDC2, GP1BA, YEATS4, SEMA4C, AP3M2, STOML1, SEC11A, SHISAL2B, RASL11B, GBE1, TEX10, POLR1F, ACTR3C, LIAS, TEK, PBX1, CCDC14, GAD1, MPI, LRP5, ATRIP, CDCA4, KAT2A, WDR90, FSD2, NLGN2, CYP51A1, FBXO45, LGALSL, LCA5, MEIOB, RITA1, OXCT1, BUB1, DYNC2LI1, LRRC8D, FAM174B, POGLUT2, SLC41A3, THOC5, JADE3, NAP1L3, ZNF519, INVS, CCND2, FASN, HMGCR, MAT2A, TUBAL3, PNCK, METAP1, TRIM61, SQLE, VILL, TCEAL9, OR1N2, C4orf46, PRSS57, TMEM143, PRKDC, FNBP1L, ZNF263, DNAJC17, IL1B, NAF1, ATP5MC1, SNF8, TTLL5, MRPS27, WEE1, UGCG, TROAP, MIIP, TESPA1, SMDT1, MRM1, VPS26B, RUVBL1, RUMY1, TSPYL5, RALA, CHTF18, GAGE12H, CDK3, ABCE1, AZIN1, SORD, MAGED1, TSPAN9, REXO4, DSCC1, NOP53, BCL11A, POLD2, MICOS10, F2RL2, SFXN4, TLNRD1, METTL6, SYBU, SCNN1D, SRSF3, FOXP1, USP20, FAM24B, SLC35B4, CHAF1A, NOC4L, USP37, KIF2C, RCBTB1, COBLL1, TRMT11, DNM1L, SEMA6C, CERT1, PLK1, KIF14, IL15, FANCE, DET1, PPP2R3B, EIF3D, FNTB, TOP1MT, C1orf74, RBPJL, CCDC51, ELK3, GLS, ZDHHC19, ANAPC1, HMGA2, EIF3M, PRIM1, CES5A, CKS1B, STMN3, ING3, EEF1G, COX7A2L, C5orf34, SPATA7, B3GALT6, RAB11FIP3, SLC16A9, KNL1, PTTG1IP, NDC1, PPIAL4A, USP13, WDR70, GP6, MAPT, SACK1A, IMPDH2, FBXO5, NAA38, ABLIM1, DPPA4, ZFPM1, BEX2, STK32B, ARHGAP22, CDCA8, DMAC1, MYOM2, DUS3L, PKN3, FN1, QTGAL, BCAT2, L3HYPDH, TTC8, CCDC63, AMACR, MTCL1, ASTL, WDR73, RFC1, OGG1, ZNF215, THOC6, ANLN, EIF4EBP1, RFLNB, SNRPB, ZBED4, DCLK3, PALM, ADSS2, POLR3G, HNRNPA1L2, SLC25A47, LY6G6D, CDCA7L, CEACAM6, SLC26A6, NUBP2, COPG2, NUCKS1, DUSP10, PSG1, MTHFD1, LRRC3, RAB38, ZNF512, SERP1, NOC3L, CEP83, SUMF2, SCLY, TSEN2, REG1A, KLF11, NR2F6, CBX2, UFL1, CELSR2, CHEK1, PRTFDC1, SEPHS1, CNOT10, PRPS2, SETD6, ASNS, LY6H, SMPDL3B, BAIAP2, NUP160, ACRBP, ANGPT1, CA3, MMS19, SLC30A6, CTDSPL, EEF1A2, GOLGA6L10, RPL23A, GMPS, CDK6, LANCL1, EHBP1, FGFR3, H2BW2, PES1, CENPH, CAVIN2, SPC25, B3GALNT1, PLD1, WDR76, NCAPH, ZBED3, ANKS3, PSG9, DPP7, USP46, MELK, SLC24A2, MESP1, PRR3, PTPDC1, MCM10, MTHFD2, TGFBRAP1, VASH1, ANKRD17, MBOAT2

Column: pone.0107133.s002.xlsx-Profile-2-PCA-Unnamed_3
Caption: an F-distribution with ANOVA = 0.01 and a false discovery rate (FDR) = 0.05 (**Table S2**)  Profile 1 and Profile-2 principal component analysis data. (XLSX)  Click here for additional data file
Genes (1625): TLR8, IGFBPL1, KANSL1L, ZNF165, TMEM236, LTB, IFIT3, HEMGN, ERMAP, ARHGAP10, NFX1, ADGRG5, NACC1, H2AC1, VSTM1, MOB3C, PXMP2, ZNFX1, JPH2, GADD45B, SPIRE1, MLH3, PKD1L1, STARD13, PCK1, GTPBP2, TAOK2, OSGIN1, FAT3, PSMC6, AKNA, HLA-DQA2, CCDC17, SELENBP1, TPRA1, WASHC4, AGAP4, SH2D1B, BBOF1, ZBTB7C, ELOB, ATP6V1C1, COLEC12, JAML, ETNK1, SPRR2E, NSUN3, KCNJ6, NPC1L1, TENM4, TAGAP, H2BC26, GLRX5, SHISA5, S100A12, STMN2, SSPN, ELF3, CIITA, GAPT, BLOC1S2, SORBS1, BCL2A1, SCN4B, CLIC2, GMPR, EVI2B, SERTAD3, CTSC, TGFA, PRAMEF13, FOXD4, CD84, LACC1, KCNT2, FYB1, MSR1, JUNB, PTPN6, IL1R1, BPGM, DPYSL5, TPST1, TOP1, HLA-DPA1, EIF2AK4, FAM228A, GPNMB, PPP1R3F, CCSER2, ATP6V0C, NPRL3, HBM, CLNK, NRBP1, SOCS4, GBA2, GSTT2, SIGLEC8, SLAMF8, OLIG2, RB1CC1, FLNB, DDB1, ADAR, ZNF23, EPB42, FAM170B, DHX58, PTPRR, SEC14L1, CCL13, DHRS9, KCNIP4, CD86, DHRS7C, DNAJB2, NLGN1, AGPAT3, ANO2, NRP1, LIPN, CFAP74, ZSWIM8, IFITM2, PBXIP1, CPM, TAP2, NACC2, CD14, P2RY14, TMEM273, COTL1, UBFD1, RAPGEFL1, PRR5, ACP5, CCL4L2, SULF2, FOXO4, DEF8, PLSCR1, SLC9B1, CSRNP1, ZBP1, PIM2, USP12, PLD6, VSX1, MAFF, DHDH, SCYL1, MBNL2, HEPACAM2, RNASEH2C, EPSTI1, PRKAB2, CR1, MACROD2, TRIM22, USP35, TM4SF1, TCAF2, UGT2A3, KLK2, UBALD1, PAFAH2, EPG5, ROPN1L, ELOF1, SRGAP2, PPP4R2, MCL1, PON3, TRIP12, SNX29, TRIM69, SYNJ2, PATL2, UNC13A, ADAM19, TLDC2, PRM3, SAMD9, POC1B, H2BC11, UBE2H, LRRN3, A1CF, HLA-DRA, BTN3A2, TBC1D2, NPIPB3, MARK3, XK, C18orf32, ADIPOR1, PRDX2, VENTX, FBP1, PSME1, ARAP3, UBN2, PRRT3, KCNMB1, PLA2G15, WDR26, UBXN6, WNK1, PTPN4, SPRR2B, PLCB2, SERPINA1, SURF2, TCP11L2, VCF1, CCRL2, PLAAT3, TMT1A, MBOAT7, ATXN1L, LMX1A, CD101, NPL, FZD5, SP110, SIAH2, PRSS33, POLR2J, RRM2B, ADAP2, MBD3L5, ATP6V1D, PHLDA1, CDC34, ADRA2C, AKNAD1, ABLIM3, PACRG, ILRUN, PCDH17, IL18BP, IP6K1, PPFIBP2, OAS1, CCR6, HSD17B4, HPS1, CYTH4, MT1F, GALNS, FLVCR2, RIT1, APCDD1L, SYNPO2L, ULK1, PLCL2, MIA2, FGA, ERVW-1, CSF2RB, CALR3, AEN, CASP1, YTHDC1, PIP4K2C, UAP1L1, CD52, WDR45, BDNF, IFIT5, ZFAND5, SLC29A1, SLC36A1, ALK, DAZ2, CYTH1, NUDT11, BAG4, ATOSA, SLC35E1, RGS14, OR5A1, CAMK2G, MX1, UGT2B7, ADORA1, ARL4A, ABCB6, EVI5, DUSP8, GIMAP4, ASB8, CAMK1, CKLF, LGALS9, ALOX15, LRR1, ACOT11, TIMP4, FST, MS4A4A, MYOF, SAMD9L, WDR87, MAL, SIGLEC7, ABTB2, PCDHGA9, HRK, GRM3, HLA-C, KLHL3, TNS1, HSPA1B, SPACDR, DEDD2, IFI30, ITPKC, ETV5, NEDD9, H2AC13, RNF183, ADRB1, HSF1, MDM2, ART4, CCL3, DYRK1B, KCNK13, TSPAN5, RRAGC, GDE1, ITPK1, ISG20, OR51V1, ESYT1, TMEM154, PRDM1, EIF2AK2, ARHGAP27, NTM, SEMA4D, IL36B, MRTFA, MMP9, TGFBR2, CD74, OR2A4, H3Y2, TDRD7, YIPF6, TMBIM1, RORB, ZRANB1, FUCA1, CMTR1, BIRC2, MKNK2, GIMAP7, TRIM51, DPPA3, SOCS3, ADI1, TMC5, PYROXD2, PARP14, ENTHD1, GABRB3, VSTM4, CD200R1, ATF3, POMT2, PCDHB9, PIWIL2, XKR3, S100A3, CCDC91, TBK1, DACH1, TBCEL, TSPAN7, CYRIA, STON1, PLXNA1, HLA-DRB4, MBNL3, TMEM63B, LAP3, UGT2B17, SLC7A8, TNNT2, RFFL, KCNB1, PPP2R3A, GAA, SLC2A1, SAG, BIN2, SLC30A10, R3HDM4, NR4A2, NIPAL2, POR, MEIS2, DOK2, PCLO, TUBA4A, PATJ, PINK1, PVALB, FOXA2, REPS2, FGD4, RNF150, PGF, IDS, AKAP19, TMEM176A, PCDHGA10, ATP8B3, CD300LB, LPIN3, AMOTL2, C5AR1, ADCY2, ABCA1, SPDYE1, TRIM49D2, TMEM51, TGFBI, ATP1B1, TRIM14, CSTF1, TUBG2, KRTAP19-6, SPTA1, IL10RA, LSMEM1, CD58, EN2, GPR146, EBF1, CCL2, KLHDC8A, POTEC, S100A4, ISG15, SIRPA, EAPP, ENTPD5, LPL, NEIL2, H2AC25, TNFSF12, CHRNA10, COL4A4, DCAF6, LILRB5, ST6GALNAC4, SLC22A4, H2AC18, TMCC2, NT5C1B, SUMO1, SPP1, SH3BGRL3, PDE7B, SESN3, IFNB1, SIGLEC11, H2BC21, SLC14A1, OLAH, ARRB1, CCL24, HBZ, LYPD6B, MCMDC2, UBE2W, S100Z, N4BP2L2, SFXN5, FBXL13, ADAMDEC1, CDK5R1, PHKG1, EHD4, GADD45A, RELL2, CTSK, H3Y1, ACSM5, H2AC20, MVP, DORIP1, PRAG1, OSCAR, KCNE1, IKZF5, DDIT3, MARCO, RNF14, CCL4L1, LRIT2, SSX2, MEF2A, CCL3L1, TRIB1, ZNF536, TYMP, LRP10, AMY1A, TOR1AIP2, NPAS3, EMC3, RSAD2, FHDC1, BCL2L1, RAD9A, IFIT2, EFNB3, UBE2L3, DYNLT3, WASHC2A, HCN4, HTRA4, KCNMA1, SERTAD1, IFI27, RNF11, FBXO9, ITSN1, GLI2, TMEM158, ZC3H12A, NOL10, IGFL3, PRKAG2, AGMAT, SYVN1, CPEB4, BTG2, ARAP1, TLR2, MYADM, ZFYVE1, ZFAND2A, DYDC1, RASAL3, CD244, CD96, OR2A7, LPIN2, KIAA0319, PHF1, STON1-GTF2A1L, PLEK2, RNF13, LY6G5C, CCDC27, ID2, PER1, RPS27L, TRANK1, YOD1, GABARAPL1, GART, ZBTB7B, FAM89B, UQCR10, BRD4, GIMAP5, TAB3, GSTA1, ARHGEF3, CAMK1D, OTUD5, ATG14, IQCN, DEFA5, ZBTB43, METRNL, NOX4, ERCC6L2, CDKN2B, CARD16, TIMP2, PYGL, GIMAP8, HELZ2, HIPK1, EFNB2, CTSA, PALLD, CLPX, FBXO30, KCNJ2, DYNLL2, FTCD, CTSD, DCSTAMP, PATE2, H2AC21, MSI2, GBP1, IFI35, NTAN1, APOBEC2, GCNA, SLFN5, ASAP3, HMX2, RIPOR3, TOGARAM2, SCPEP1, CRELD1, DAGLA, RPE65, EGFR, SESN1, TRERF1, CD276, NSL1, ZNF600, ZHX2, HSPA1A, RRAD, AKAP13, TNFSF9, ATP2A3, CHIC2, LIMCH1, KLHL27, SP100, TSC22D3, SIPA1L2, HLA-DMB, AGBL4, CDH20, BMAL1, FAM209A, SYNC, METTL22, UPP1, ATP6V0B, TRAF4, ISCU, GALNT10, E2F2, PPP2R1B, SLC6A6, SIRT7, HLA-DQB1, CDH10, FBXO6, HES2, RAX2, PEAK3, NAPA, F5, DDX60L, KMO, ITGB7, FRAT1, LGALS9B, PLGLB1, PNPLA6, HLA-DOA, LRRC8A, DNAJB4, CLK1, MYH11, PRPF18, MCOLN1, PGBD3, TBC1D10A, HLA-G, PIK3CA, CCPG1, YPEL5, FCHO2, HYOU1, TUFT1, SERTAD4, BST2, OR11H1, REC8, USP18, LPA, TBC1D22B, NRG1, SPATA32, SH3BP1, DCAF12, JAZF1, IL1RAPL1, MRC1, EMC6, CFHR4, SIGLEC1, TERF2IP, LEAP2, LSS, ZFP42, TMEM245, NLRP12, HSD17B14, GIMAP2, OLIG1, GOLGA6C, NECTIN3, CYSLTR1, SEMA6B, BHLHE40, NUAK2, C3AR1, TIMP1, DMTN, DMD, ZFHX2, RRBP1, HLA-DRB3, AHSP, GALNT3, SELENOK, IL1RN, FXYD6, MRFAP1L1, GABRB1, STARD10, HTATIP2, SETD3, LRRC17, RAPGEF2, SPINT3, TLR1, KRTCAP3, CMTM7, ADORA3, ZDHHC17, PIK3IP1, GJC2, ANXA2, MED11, MARVELD3, KCNK10, MX2, DHRS7, MME, OR2W3, CALCOCO1, TREM2, UBR2, MAP1LC3B, RAB29, JMY, RBM18, VSIR, CGRRF1, DPM2, SLCO2B1, IRF9, DDX59, TREML2, PIK3R1, SLC30A1, RNF166, GET4, CLEC7A, OSBP2, SLC10A3, DRD3, FOS, PRKCZ, MBD3L4, SIDT2, A2M, C1orf56, SLC7A11, CXCL10, FGFR1OP2, UXT, SYT17, NICOL1, MUC6, GIMAP6, THUMPD1, VAPA, FRMD4A, SETBP1, DYRK3, DKKL1, PTK2B, IBA57, FAXDC2, LY6E, DENR, IFI6, EGR1, TSC1, ITGB2, TNFRSF12A, GSDMB, KIF13B, OTOR, ELP5, SYNE3, DDB2, ARHGEF28, PILRA, MAGEA10, SNX20, IGDCC3, H2AC4, CLEC3B, MTMR3, C10orf67, RNASE1, SRPX, PPA2, FAM229B, CRYBA2, HOXC9, TAP1, GPR34, ALB, ZNF385D, RBM38, PHOSPHO1, DSC2, NUAK1, TMEM156, OAS2, GRHL1, ALOX5AP, ITPRIP, CUEDC1, SYTL5, PHF23, PPP2R2B, HLA-B, CSF1R, TNFSF13B, LST1, TBC1D10B, ANGPTL8, ITGAX, B4GALT3, HECA, DPH3, RNASE3, FFAR2, CYTIP, DCDC1, SLC35F6, PTP4A2, KRT33A, SPAG16, MAFB, PPARD, ITLN2, OR8G5, IRF7, HMBS, MYD88, GCLC, FAM209B, HSPA1L, CDKN2A, CAPN12, HES4, FBXO7, KRTAP21-2, GPBP1, ITGAM, CLEC1A, LRCH1, NOL4, SLC15A3, KRT24, ZNF503, ATG9A, GGTLC1, ABTB1, AQP9, COL8A2, ARHGEF10L, SPRR2F, CACNB4, IRF5, ARHGAP25, HOXC4, SP4, PRDM6, SIGLEC16, SPMIP3, GUK1, BICD1, WBP2, SELL, UBQLN1, BATF2, MAX, PTPRD, KANK4, ALAS1, SON, MED25, DAPK2, PPIL2, MAP3K6, GALNT6, SHROOM3, C11orf21, BIRC3, BAGE3, PRL, ARID5A, COL9A2, OXER1, IL6ST, AGRP, RNASE2, RELB, C19orf73, FOXP1, NDRG4, SLCO3A1, TRIM48, ITGAL, CRIM1, OAS3, GTF2B, MYH3, DGUOK, POU4F1, UGT2B28, GDF15, TEX55, ACTL10, DDI2, H2BC5, CH25H, ZDHHC18, CCL3L3, OR4A5, KRT23, BOLL, CLCN3, BSDC1, FCGBP, KCNAB1, NIPAL1, SLC19A3, SERINC1, SOX7, UBR4, OSBPL9, TEX36, DUSP1, HOXB5, CADM1, ATG4D, ADGRE1, UBE2D2, MXI1, TPSB2, PIP4K2A, VAMP2, SLC29A3, ZNF746, C1orf116, CRB1, KLHL6, ACVRL1, LIMK2, RIGI, NOD2, LY9, CDKN2C, HLA-DPB1, ARRDC4, SMOX, MEGF10, SPATA6L, DEFB130A, PSEN2, TFE3, ISCA1, RUNDC3A, MIMS2, CTSS, LIPA, ACACB, RADIL, TDP2, ACHE, ANKRD9, TAX1BP3, ARRB2, DUSP5, PPP1R3B, RPS6KA2, TMEM140, VCF2, TRIM21, RPL10L, NABP1, VCX3A, SLC43A2, HAVCR2, MAP2K3, RTF1, STXBP1, TSPAN10, IFI27L2, TADA2B, CHST15, CAMK2A, OPN1SW, GPCPD1, ABHD5, CCNG2, AGR3, H2AJ, EPB41, BHMT, SHLD2, GDPD5, MED15, SGK1, APOBEC3F, BORCS8-MEF2B, CATSPER1, SLC27A3, CYB5R4, CYP1B1, CD300A, TRIM38, UBAP1, ANKRD55, HCFC2, CTSH, C1orf54, H3C7, SPATA9, NCOA4, PI4K2A, PYGB, ARHGAP30, RHPN2, CD70, TSPAN8, FPR3, PTGDR2, ARIH1, PHETA1, FEM1B, CES2, PARP9, ITM2B, CMKLR1, PSMB9, PROCA1, TMPPE, CDKN1A, PRTG, CHN1, SLAMF6, C1QTNF2, C1QC, ESS2, MYO9B, TENT5C, VCX3B, CCR3, UGT2B10, RNF10, RMDN2, HERC6, CES3, DUSP21, TMEM176B, IGSF6, TP53I3, TNFSF14, AFTPH, TMEM88, IFIT1B, CTXN1, SIGLEC10, TMUB2, EMP1, MRPL57, CAMK2B, APOBEC3H, ZFAND6, SHROOM2, RBM47, NUDT4B, HBQ1, C1GALT1, LAMP3, SAXO1, ATOSB, ATG2A, RHBDF1, SLC38A7, NUDT15, UBE2L6, GALNT4, BCR, FGL2, MICAL2, KCNJ13, FAM25G, MIA, UBC, OR10T2, SVBP, PTPRO, UQCRB, DYSF, CLEC10A, MYRFL, EEPD1, ABTB3, H3-3B, DMC1, PDCD10, UTS2, FLCN, ATP5MK, KLF3, PGM2L1, ZNF653, ABAT, SP140, TP53INP2, GET3, TTN, IFI44L, C6orf58, ABCG1, H2BC12, NR2E3, ACKR3, NUPR1, PLEKHG7, GPR137B, ARHGEF11, MDGA2, UACA, GLDC, PARP12, NFKBIB, GSKIP, FGF9, TRAF3IP3, PTAFR, ZNF786, RSRP1, HCST, RPL41, PP2D1, BBIP1, EIF4E, XAF1, FBLN1, PCOLCE2, GOLGA6L7, STAT1, MAP3K3, SLC25A39, RGS16, RUNDC1, TATDN3, LILRA3, IRF3, ALCAM, HESX1, TBC1D3G, KDM5A, C8orf34, KLHL15, FBXO33, GCNT3, ZMYND15, TCN2, PPIC, FLACC1, DUSP11, CHMP5, MMP25, EVI2A, TFPI, NADK, CXCL16, TXK, ZNF532, DENND4A, PRRG2, PAQR9, CCNA1, CLK3, TMEM74, LGALS3BP, BMP2, C3orf18, HIP1, OLFM1, PLA2G7, SAT1, OR2T33, FXR1, EOMES, RNF213, IFITM3, PAOX, ERGIC1, FOXO3, PNPLA8, RGL1, ANXA8, IFIT1, PLBD2, PON1, LIN7B, CDH8, AGPAT4, C1QB, TPSAB1, DDX60, PNPLA1, WASF2, H3C10, ZFHX4, UBASH3B, PRAMEF5, MKRN1, ONECUT2, RBMY1J, SASH3, FURIN, STK17B, DIPK2A, ATP1A1, CREB1, AMY1B, HBE1, DCN, ASB7, B2M, CMTM2, CXCL8, PDK4, ARRDC5, LY96, ANKFY1, IER5, CNNM1, OXTR, SYTL2, PIK3CG, CDC14A, HLA-DRB1, INPP5K, KCNH7, LTBP3, DNAH6, MAZ, ESRRG, PPP2R5B, PNKD, HLA-DMA, GLUL, TOMM20L, MTF1, IFI44, CTNS, IL13RA1, SHFL, VASP, CYP4F12, SRGAP2B, OASL, NINJ1, DTX3L, KSR1, SBSPON, TRIM29, PDLIM7, TNIP3, LGALS3, ARRDC2, SERPING1, STAT2, ZSCAN16, TSPO2, MAGED4B, CCDC190, KCTD12, ZFP64, PLGLB2, CRYM, PNPLA2, TRAK2, ISL1, CACNG6, GYPA, PXN, ST3GAL5, KCNB2, PHLDA3, XKR8, TNFSF10, ZFP36, NCF1, RUNDC3B, ZC3HAV1, ARRDC3, PPIAL4G, KCNA1, PTCHD1, CLEC14A, PLSCR2, SLC22A23, HLA-F, PLEKHA7, CARD19, ORMDL3, PIK3R6, LRRC25, SSH2, TSSK6, CD163, UBE2D3, REM2, HBP1, TMEM114, OSER1, RGS17, TAF13, MB21D2, IDO1, HERC5, SLU7, GPR22, MYLIP, OR2AT4, KLHL21, H1-2, TAGLN3, SAR1B, URGCP, NDST4, DBI, TPSG1, BMP8B, SMPD3, SLC25A20, NRSN1, NAMPT, CCL23, IFITM1, CCL17, RASSF2, LIN28A, KMT2E, HLA-DRB5, VMA12, PPFIA2, ATXN7L2, HNMT, CNPPD1, H2AC19, NXPH2, SCARA5, RNF122, CD300C, GNGT1, SLC2A6, CD69, SPATS2L, TLL2, CBX7, CLEC2A, LILRB2, HLA-DQA1, CDKN1B, RTP4, CCR1, DCAF11, CTAG2, LIN37, DAAM2, HFE, NAT1, CD180, CST3, UBE2O, CNTNAP3B, FOLR2, JUN, INO80D, EIF1AY, PLD3, UBQLNL, CREBRF, SLC22A3, PRRG4, TCEANC, SLC4A8, PET100, OR51E1, DEFB1, PRKD2, NHLRC4, NCF2, STAC, EIF5A2, ANXA8L1, EIF5, IL16, F2RL1, RETREG2, CCDC175, TEX47, MOSPD1, CSDC2, ZFAND4, ZNF185, SRGAP1, HMOX1, SUSD6, VGF, LYG2, RHOB, ADPRH, FOSB, GPC5, PARP10, ATP4A, GFRA2, YPEL4, TRIM58, ADGRE3, VSIG4, HYPK, LSM10, SUPT6H, KRTAP1-4, DPPA5, ASB6, HPD, CDY2A, ATG4A, ABI3, HS3ST2, UNC93B1, CASP4, COLGALT2, LPAR2, FAM20C, ITPRID1, ATP6V1B1, AKT1S1, SOCS1, RHBDF2, NKIRAS1, RAPH1, GJC3, FOXC1, C8A, WSB1, TAMALIN, H4C8, FAM117A, EEIG1, WDR81, CD53, YPEL3, ACTA2, ARF4, MS4A6A, TAGLN, STAR, STAP1, CDV3, SMIM29, P2RX6, GATA1, SLC4A1, FITM1, HBEGF, GPR132, BEST1, B3GALT4, MAPK15, SLC35G3, LRTM1, CCNDBP1, CCL8, TBC1D15, P2RY10, BCL6, SLC17A8, PPM1K, MAP4K5, PIM3, TRAPPC10, IL17RC, NOTCH1, SLC44A3, TANK, ABCD1, PPP1R15A, MT2A, GLDN, SOX6, RBM33, S100A10, GABARAPL2, NEURL4, PPM1A, LFNG, EDN1, RELA, GPR82, OR2A2, ACP4, BHLHE41, NFKB2, NANOS1, PANX2, PYCARD, MACO1, MAT2B, CMTM1, CMPK2, EPHB6, PNMA1, VASH2, SCIMP, MILR1, USP7, TRIM10, SYNJ1, RIOK3, RIPOR2, CTR9, ACSL6, RHOQ, SBF2, PRR5L, GADD45G, ADAMTSL4, EPC1, TIGAR, RMND5A, STK40, ZNF563, PLA2G2D, ARL4C, KRCC1, EP300, CCS, MATCAP1, CTSL, TLR5, HERC4, RAP1GAP, SPRYD3, ST6GALNAC6, KRT1, IRAK2, CEP44, FAS, HECW2, SYCP1, ADAMTS2, ZNF366, BNIP3L, FOXD4L1, CES1, ADAM8, CD1B, DUSP6, XPO7, KIAA0232, TNFAIP2, KLF1, CCL20, TYROBP, DGKB, SLFN12, IFIH1, CLEC4A, ALAS2, ESPN, CD247, BLVRB, OR4N2, JMJD1C, PRR5-ARHGAP8, NOTCH2, SELPLG, EGR2, UCP3, RNF144B, H2AC6, PARVB, TSPYL2, MAST3, HINT3, HVCN1, TRPV2, ANGPT2, IP6K2, ARNT2, HK3, ABHD4, C1QA, NFAT5

Column: pone.0107133.s004.xlsx-Sheet1-Unnamed_1
Caption: known globin regulator GATA1 and 5 motifs for NFE2 among others (Table 3 and **Table S4**)  TESS/TFSEARCH analysis for locus control region. (XLSX)  Click here for additional data file
Genes (12): CREBBP, GATA2, GATA1, HSF1, KLF4, SP1, HES5, NFKB2, KLF11, NFE2, CUX1, ATF3

Column: pone.0107133.pdf-2-SP1
Genes (23): MXI1, MXD3, KLF1, BATF, CREB1, MAFB, RBL1, TCF7L2, HES5, KLF4, ATF3, FAF1, GATA2, CUX1, OLIG2, CREBBP, GATA1, HSF1, OLIG1, NFE2, KLF11, NFKB2, FHL2

Column: pone.0107133.s006.xlsx-Sheet1-Unnamed_1
Caption: the known regulator KLF1 and novel TF MAFB activated by day 56 (Table 3, **Table S6**)  TESS/TFSEARCH results for HBB globin gene. (XLSX)  Click here for additional data file
Genes (14): CUX1, GATA2, KLF1, MAFB, NFKB2, ATF3, NFE2, KLF4, GATA1, CREBBP, OLIG2, OLIG1, HSF1, BATF

Column: pone.0107133.s003.xlsx-table-Unnamed_1; pone.0107133.s003.xlsx-statistics-Unnamed_1
Caption: data with RT-qPCR analysis of 25 Profile-1 and Profile-2 genes combined with regression analysis (**Table S3**)  Micorarray and RT-qPCR confirmation. (XLSX)  Click here for additional data file
Genes (22): DNMT3B, MXD3, MAFB, OLIG2, VSX1, ATF3, KLF11, ERCC1, ATF5, TNFRSF4, FAF1, CCNE1, SIAH2, SIRT3, BCL6, MCM4, ARID5A, SP140, ACTB, TCF7L2, BMP8B, HESX1

Column: pone.0107133.s003.xlsx-Orignal_data-Unnamed_0
Caption: data with RT-qPCR analysis of 25 Profile-1 and Profile-2 genes combined with regression analysis (**Table S3**)  Micorarray and RT-qPCR confirmation. (XLSX)  Click here for additional data file
Genes (19): CCNE1, SIRT3, SP140, TNFRSF4, ERCC1, SIAH2, ATF3, ATF5, DNMT3B, FAF1, TCF7L2, HESX1, MAFB, KLF11, BCL6, OLIG2, VSX1, BMP8B, MXD3

Column: pone.0107133.s005.xlsx-Sheet1-Unnamed_1
Caption: GATA2 and novel factors TCFL7L2 and MXD3 not previously implicated in globin gene regulation (**Table S5**)  TESS/TFSEARCH analysis for HBG region. (XLSX)  Click here for additional data file
Genes (15): KLF4, ATF3, KLF11, SP1, FAF1, FHL2, HES5, CREBBP, GATA2, TCF7L2, CUX1, MXD3, NFE2, GATA1, RBL1

Column: pone.0107133.s007.xlsx-Sheet1-Unnamed_1
Caption: A and 18 Profile-2 (Class B) TFs differentially expressed during adult erythropoiesis (Figure 5A; **Table S7**)  Adult stem cell Profile-1 (Class A) and Profile-2 (Class B) transcription factors. (XLSX)  Click here for additional data file
Genes (32): NFATC1, LZTS1, GATA1, ZHX3, KLF1, RUNX3, CITED2, HES6, SREBF1, TFCP2L1, TCF3, CBFB, E2F4, SCAND1, EGR1, AEBP1, BATF, POU2F2, NFE2, GAS7, EGR2, DMRT1, CBL, FOXD1, YEATS4, KLF12, SOX4, POU5F1, FOXD2, TBX1, THRA, NFIX
